Paper: PMC6827557
Gene lists read by software from the paper's tables and supplementary files (Rummagene). Names were converted to human gene symbols, whatever the organism studied; row order is not kept.

Column: v1.xml-TABLE_2-Gene
Genes (11): ABCA1, APOA5, CETP, DYNC2LI1, GALNT2, LIPC, LPL, NLRC5, PTPRJ, SLC12A3, SPI1
